Paper: PMC4922263
Gene lists read by software from the paper's tables and supplementary files (Rummagene). Names were converted to human gene symbols, whatever the organism studied; row order is not kept.

Column: v1.xml-Table_1-miR-34a_Targets
Genes (20): BCL2 BCL6 CD44 CDK4 CDK6 E2F3 HDAC1 HDAC7 IL6R LMTK3 MAP2K1 MDM4 MET MYB MYC PPP1R10 SIRT1 SNAI1 VEGFA ZEB2
